Paper: PMC10781709
Source: Rummagene, which extracts columns of genes from supplementary tables. Genes are given as human symbols even where the study used another organism, and not in the table's order.

Column: 41419_2024_6424_MOESM2_ESM.xls-Suppl_Table1-Unnamed_4
Caption: Indeed, as observed in melanoma cells [10], both pharmacological inhibition and genetic knockdown (Fig. **S1**)  Table S1
Genes (2033): AACS AAK1 AAMDC AARS1 AASDHPPT ABAT ABCE1 ABCF2 ABCF3 ABHD10 ABHD11 ABI1 ABO ABRAXAS2 ACAA2 ACACA ACAD10 ACAD9 ACADM ACADVL ACAP2 ACAT1 ACAT2 ACIN1 ACLY ACO1 ACO2 ACOT7 ACP6 ACSF2 ACSS2 ACTN3 ACTN4 ACTR3 ACYP1 ADAM10 ADAM15 ADAM17 ADAM9 ADAR ADD1 ADGRG6 ADH1C ADH5 ADNP ADPGK ADPRS ADRM1 AFAP1L2 AFDN AGO2 AGRN AHCY AHCYL2 AHNAK AHNAK2 AHSA1 AIFM1 AIMP1 AJUBA AK1 AK8 AKAP12 AKAP13 AKAP8 AKR1A1 AKR1B10 AKR1C1 AKR1C2 AKR1C3 AKR7A2 AKT1 ALCAM ALDH16A1 ALDH18A1 ALDH1A1 ALDH1A3 ALDH3A1 ALDH7A1 ALDH9A1 ALDOA AMPD2 ANK1 ANK3 ANKRD17 ANP32A ANTXR1 ANXA1 ANXA10 ANXA3 AOC1 AP1B1 AP1G1 AP1M1 AP1M2 AP1S1 AP2A1 AP2A2 AP2B1 AP3D1 AP3M2 AP3S1 APEX1 API5 APLP2 APOB APOC1 APOD APP APPL1 APRT ARAP1 ARCN1 ARF4 ARF5 ARFGEF1 ARFIP1 ARG2 ARHGAP1 ARHGDIB ARHGEF1 ARHGEF16 ARHGEF18 ARHGEF2 ARHGEF7 ARID1A ARIH1 ARIH2 ARL3 ARPC1A ARPC1B ARPC2 ARPC3 ARPC5 ARSA ASAH1 ASNS ASPH ASS1 ATE1 ATIC ATL3 ATP11A ATP1B3 ATP5F1A ATP5PD ATP6AP1 ATP6AP2 ATP6V1A ATP6V1C1 ATP6V1D ATP6V1E1 ATP6V1G1 ATP6V1H ATRN ATRX ATXN10 AXL B2M B3GNT2 B3GNT3 B3GNT9 B4GALT1 B4GALT3 B4GALT5 B4GAT1 BAG2 BAIAP2 BAIAP2L1 BASP1 BAZ1B BCAM BCAP31 BCAR1 BCAR3 BCAS2 BCAT2 BCCIP BCL10 BCL9L BCLAF1 BCR BDH2 BGN BICD2 BIN1 BLMH BLOC1S1 BLOC1S2 BLOC1S4 BLVRA BLVRB BMP1 BMP2 BMP4 BMP7 BOD1L1 BPNT1 BPNT2 BRCC3 BRD2 BRD4 BSG BTF3 BTF3L4 BZW2 C11orf68 C19orf33 C1D C1R C1S C1orf116 C1orf52 C3 C5orf22 CA12 CACYBP CAD CADM4 CALCOCO2 CALML5 CALR CALU CAMK2D CANT1 CANX CAP1 CAPG CAPN1 CAPN2 CAPNS1 CAPNS2 CAPZA1 CAPZA2 CAPZB CARM1 CARMIL1 CARS1 CASK CASP1 CASP14 CASP4 CASP7 CASP8 CAT CAV1 CAVIN1 CAVIN2 CAVIN3 CBFB CBR1 CBR3 CC2D1A CCAR1 CCAR2 CCDC124 CCDC134 CCDC88A CCDC88C CCDC9 CCN1 CCT2 CCT3 CCT4 CCT5 CCT6A CCT7 CCT8 CD109 CD2AP CD2BP2 CD44 CD46 CD55 CD58 CD59 CD63 CD82 CD9 CDC42 CDC42BPA CDC42BPB CDC5L CDC73 CDH1 CDH11 CDH2 CDH3 CDH6 CDK3 CDK5 CDK6 CDK9 CDON CDV3 CEACAM1 CEACAM5 CEACAM6 CEL CELF1 CELSR1 CELSR2 CENPF CEP170B CES2 CFB CFD CFDP1 CFH CFL1 CFL2 CHD4 CHERP CHMP1A CHMP1B CHMP2B CHMP4B CHORDC1 CHST14 CIB1 CIP2A CIRBP CIT CKAP4 CKAP5 CKB CLASP1 CLCA4 CLIC1 CLINT1 CLIP1 CLIP2 CLN5 CLPB CLSTN1 CLSTN3 CLTB CLTC CLU CLUH CMAS CMBL CNDP2 CNN2 CNOT1 CNOT12 CNOT7 CNTN1 COA7 COASY COG2 COG7 COL12A1 COL17A1 COL18A1 COL1A1 COL1A2 COL4A6 COL5A1 COL5A2 COL6A1 COL7A1 COLGALT1 COMMD8 COMT COPA COPB1 COPB2 COPG1 COPG2 COPS2 COPS4 COPS5 COPS6 COPS7A COPS7B COPZ1 CORO1B CORO1C COTL1 COX5A COX6B1 CP CPE CPNE1 CPNE3 CPSF1 CPSF2 CPSF3 CPSF6 CPSF7 CRABP1 CRABP2 CRAT CRELD2 CRLF3 CROCC CRYBG2 CRYBG3 CRYZL1 CSDE1 CSE1L CSK CSNK2A2 CSPG4 CSRP1 CST2 CST3 CST4 CSTA CSTB CSTF1 CSTF2 CSTF3 CTBP1 CTBP2 CTBS CTCF CTCFL CTNNA1 CTNNA3 CTNNB1 CTNND1 CTPS1 CTSA CTSB CTSD CTSH CTSL CTSZ CUL1 CUL2 CUL4A CUL4B CUTA CWC15 CWF19L1 CXADR CYB5A CYRIB DAG1 DAPK3 DARS1 DAXX DBT DCAF1 DCBLD2 DCD DCK DCTD DCTN2 DCTN3 DCTN4 DCTN6 DDAH1 DDB2 DDI2 DDOST DDR1 DDX1 DDX17 DDX21 DDX23 DDX42 DDX5 DDX6 DENR DGKA DHRS9 DHX15 DHX36 DHX8 DHX9 DIABLO DIAPH1 DIP2A DIS3 DLAT DLG3 DLGAP4 DLK2 DLL1 DLST DMBT1 DNAAF10 DNAJA1 DNAJA2 DNAJB1 DNAJB11 DNAJC2 DNAJC3 DNAJC7 DNAJC8 DNASE2 DNM1L DNM2 DNMT1 DNPEP DPP9 DPYSL2 DRAP1 DRG1 DSC1 DSC2 DSC3 DSG2 DSG3 DSP DSTN DTD1 DTYMK DUSP3 DVL2 DYNC1H1 DYNC1LI1 DYNLL1 DYNLL2 EBNA1BP2 ECE1 ECH1 ECM1 EDC3 EDC4 EDF1 EEF1G EEF2 EFEMP1 EFHD2 EFNA1 EFNA5 EFNB1 EFNB2 EGFR EHD1 EHD2 EHD4 EIF2A EIF2B2 EIF2B3 EIF2B5 EIF2S1 EIF2S2 EIF3A EIF3D EIF3E EIF3F EIF3G EIF3I EIF3J EIF3L EIF3M EIF4A1 EIF4A2 EIF4A3 EIF4E EIF4G1 EIF4G2 EIF4G3 EIF5 EIF5B EIPR1 ELAVL1 ELOC ELP1 EMD EML4 EML5 ENDOD1 ENO1 EPHA1 EPHA7 EPHB2 EPHB3 EPHB4 EPN1 EPPK1 EPRS1 EPS15L1 EPS8 EPS8L1 EPS8L2 ERBB3 ERBIN ERC1 ERO1A ERP29 ERP44 ERVMER34-1 ESRP1 ESYT1 ETF1 ETFB ETHE1 ETV6 EVPL EWSR1 EXOC2 EXOC3 EXOC7 EXOC8 EXOSC10 EXOSC2 EXOSC9 EXT2 EXTL2 EZR F11R FAF1 FAM114A1 FAM120A FAM161A FAM20B FAM3A FAM3C FAM50A FAM91A1 FARSA FARSB FASN FAT1 FAT2 FBL FBLN1 FBLN7 FBN1 FBRS FCHO2 FDFT1 FDXR FEN1 FERMT1 FERMT2 FERMT3 FGFBP1 FGFR3 FH FHL2 FHOD1 FIP1L1 FKBP10 FKBP1A FKBP3 FKBP4 FKBP5 FKBP9 FLII FLNA FLRT3 FMR1 FN1 FN3KRP FNTA FOXK1 FRA10AC1 FRYL FSCN1 FST FSTL1 FSTL3 FTO FTSJ3 FUBP1 FUBP3 FUCA1 FUCA2 FURIN FUS FUT8 FXR1 FXR2 FYB1 FZD6 G3BP1 G6PD GAA GALE GALK2 GALNS GALNT1 GALNT10 GALNT12 GALNT2 GALNT5 GALNT7 GAN GANAB GAPDH GAPVD1 GART GAS6 GBA1 GBE1 GCLC GCLM GCN1 GCNT1 GCNT2 GDA GDI1 GDI2 GEMIN5 GEMIN6 GET3 GFPT1 GGA1 GGCT GGH GIGYF2 GINS3 GIPC1 GIT1 GKN1 GLA GLB1 GLO1 GLS GLYR1 GM2A GMDS GMPR2 GMPS GNAS GNPDA1 GNPDA2 GNPTG GNS GOLGA1 GOLGA3 GOLGA4 GOLGA5 GOLGB1 GOLM1 GON7 GORASP2 GOT1 GOT2 GPALPP1 GPC1 GPC3 GPHN GPI GPKOW GPS1 GRHPR GRN GRSF1 GSDME GSKIP GSN GSR GSS GSTM3 GTF2B GTF2F1 GTF2F2 GTF2I GUK1 H4C1 HADH HADHA HADHB HAPLN3 HARS1 HBA1 HBS1L HCFC1 HDAC7 HDGF HDLBP HEBP1 HEBP2 HERC4 HES2 HEXA HEXB HEXIM1 HGH1 HGS HIBADH HIKESHI HINT1 HIP1 HIP1R HK1 HK2 HLA-C HMBS HMG20A HMGA2 HMGB1 HMGB3 HMGCL HMGCS1 HMGN1 HMGN5 HMOX2 HNRNPD HNRNPDL HNRNPH1 HNRNPH3 HNRNPLL HNRNPM HNRNPR HNRNPU HOMER1 HOOK3 HP1BP3 HPGD HPRT1 HRAS HSD17B10 HSD17B4 HSP90AA1 HSP90AB1 HSP90B1 HSPA13 HSPA14 HSPA1L HSPA4 HSPA4L HSPA5 HSPA8 HSPA9 HSPB1 HSPBP1 HSPD1 HSPE1 HSPG2 HSPH1 HTATIP2 HTATSF1 HYOU1 HYPK IARS1 IARS2 ICAM1 IDE IDH1 IDH2 IDH3A IDH3B IDI1 IDUA IFI16 IFI30 IFIT3 IFNGR1 IFT81 IGF1R IGF2BP1 IGF2BP2 IGF2BP3 IGFBP2 IGFBP4 IGFBP6 IGSF3 IGSF8 IL18 IL1RN IL33R IL6ST ILF2 ILF3 IMMT IMPA2 IMPDH2 INF2 INHBA INIP INPP1 INTS13 INTS9 IPO4 IPO5 IPO7 IPO9 IQGAP1 IRAK4 IRF2BPL IRF3 IRF6 IRGQ ISCU ISG15 ITGA6 ITGB1 ITGB4 ITPA IVD IVL IWS1 JAG1 JMJD8 JPT1 JUP KARS1 KCTD12 KDM1A KDM3B KEAP1 KHDRBS1 KHSRP KIAA0319L KIAA1671 KIF11 KIF13B KIF5B KIFBP KIRREL1 KLC1 KLC2 KLC3 KLK10 KLK11 KLK13 KPNA1 KPNA2 KPNA3 KPNA4 KPNB1 KRT13 KRT18 LACTB2 LAMA3 LAMA5 LAMB1 LAMB3 LAMC1 LAMC2 LAMP1 LAMP2 LANCL1 LAP3 LARP1 LARP4 LARP4B LARS1 LBR LCMT1 LCN2 LCP1 LDLR LFNG LGALS3 LGALS3BP LGALS7 LGALSL LGMN LIG1 LIMA1 LIMCH1 LMAN2 LMNA LMNB1 LNPEP LONP1 LOX LOXL2 LOXL4 LPXN LRATD2 LRBA LRCH4 LRG1 LRP1 LRP11 LRP5 LRPAP1 LRPPRC LRRC40 LRRC47 LRRC59 LSG1 LSM1 LSM3 LSM4 LSR LTBP1 LTBP2 LTBP3 LTBP4 LTF LUC7L2 LUM LUZP1 LY6D LYNX1 LYPD3 LYPLA1 LYPLA2 MACF1 MAD1L1 MAD2L1 MAN1B1 MAN2A1 MAN2B1 MANF MANSC1 MAP1S MAP2K2 MAP2K3 MAP3K20 MAP4 MAP7 MAPK1 MAPK14 MAPRE1 MAPRE3 MARK2 MAT2B MATR3 MAVS MAX MBNL3 MBP MCCC2 MCM2 MCM3 MCM4 MCM7 MCTS1 MDH1 ME1 MEAF6 MEAK7 MECR MED4 MEGF8 MEPCE MERTK MESD MET METAP1 METAP2 METRNL METTL26 METTL3 MFGE8 MGAT1 MGAT2 MGAT3 MGAT4B MGAT5 MIA2 MIA3 MICA MICALL1 MIF MISP MKI67 MLEC MMP1 MMP10 MMP13 MMP14 MMP28 MMP9 MNAT1 MNS1 MOB4 MORC2 MPI MPRIP MPST MRE11 MRPL49 MRPS22 MRPS28 MRRF MRTO4 MSH2 MSH6 MSLN MSN MSRA MTA2 MTDH MTHFD1 MTHFD1L MTHFD2 MTREX MUC2 MVD MVP MYBBP1A MYD88 MYH14 MYH9 MYL6B MYL9 MYO18A MYO1B MYOF NAA10 NAA25 NAA50 NAE1 NAGLU NAMPT NANS NAP1L1 NAP1L4 NAPA NARS1 NAXD NAXE NBL1 NBN NCAPH NCBP1 NCK1 NCOA5 NCOR2 NCR3LG1 NDRG1 NDUFAB1 NDUFV2 NECAP2 NECTIN1 NECTIN2 NECTIN4 NEK9 NELFB NELFE NENF NEO1 NEU1 NFKB1 NFKB2 NFKBIE NFS1 NHLRC2 NHP2 NIBAN2 NID1 NID2 NIF3L1 NIPBL NIPSNAP3A NME3 NMNAT1 NMT1 NOLC1 NONO NOP16 NOP2 NOP56 NOTCH1 NPC2 NPLOC4 NPM1 NQO1 NQO2 NRBP1 NRG1 NRP1 NRP2 NSF NSUN2 NTN4 NUBP1 NUCB1 NUCLEOLIN NUDCD1 NUDCD3 NUDT2 NUDT21 NUDT4 NUDT5 NUDT9 NUMA1 NUP153 NUP214 NUP43 NUP50 NUP62 NUP88 NUP93 NUP98 NUSAP1 NWD2 NXN OAF OAT OGA OGT OLA1 OPA1 OSBP OSBPL3 OSGEP OSMR OTUD6B OTULIN OXR1 P3H1 P4HA1 P4HA2 PA2G4 PAAF1 PABPC4 PABPN1 PACSIN2 PACSIN3 PADI3 PAFAH1B3 PAICS PAIP1 PAK1 PAK1IP1 PAK2 PALM2AKAP2 PALMD PAM PAPLN PAPSS1 PARN PARP1 PARP4 PBK PC PCBP1 PCDH1 PCDH20 PCDH7 PCDHB14 PCDHGC3 PCMT1 PCSK5 PCSK9 PCYT1A PCYT2 PDAP1 PDCD10 PDCD4 PDCD6IP PDCL3 PDE12 PDE4DIP PDGFA PDGFB PDHA1 PDHB PDHX PDIA3 PDIA4 PDIA6 PDLIM5 PDP1 PDPR PDS5B PDXDC1 PDXK PELP1 PEPD PES1 PEX5 PFDN1 PFDN5 PFDN6 PFKFB2 PFKL PFKM PFKP PFN1 PFN2 PGAM1 PGK1 PGM3 PGP PHAX PHB1 PHGDH PHLDB1 PI3 PIN1 PIN4 PIP4K2C PITPNA PITPNB PITPNM1 PITRM1 PKLR PKM PKN2 PLAA PLAT PLAU PLCB3 PLCD3 PLD3 PLEC PLEKHA6 PLIN3 PLOD1 PLOD3 PLRG1 PLS3 PLTP PLXDC2 PLXNA1 PLXNA2 PLXNB1 PLXNB2 PMM2 PMPCA PMPCB PNP PNPT1 PODXL POFUT2 POGLUT3 POLB POLD1 POLDIP3 POLE3 POLR1C POLR1E POLR1G POLR2B POR PPAT PPCS PPFIBP1 PPIB PPID PPIE PPIF PPIH PPM1A PPM1B PPM1F PPME1 PPP1CA PPP1CB PPP1CC PPP1R12A PPP1R12C PPP1R18 PPP1R8 PPP2R1A PPP2R2A PPP3CA PPP4R1 PPP4R3A PPP4R3B PPP5C PPP6C PPP6R1 PPP6R3 PPT1 PRC1 PRCC PRDX4 PRDX5 PREP PRKAA1 PRKAG1 PRKAR1A PRKAR2A PRKCSH PRKRA PRMT1 PRMT5 PRNP PROCR PROM2 PRPF19 PRPF3 PRPF31 PRPF39 PRPF4 PRPF40A PRPF8 PRPS2 PRRC2A PRSS8 PRTFDC1 PRXL2B PSIP1 PSMA2 PSMA4 PSMA5 PSMA7 PSMB3 PSMB6 PSMC1 PSMC2 PSMC3 PSMC4 PSMC5 PSMC6 PSMD1 PSMD12 PSMD13 PSMD14 PSMD2 PSMD3 PSMD4 PSMD5 PSMD6 PSMD7 PSMD8 PSME1 PSME2 PSMF1 PSPH PTBP1 PTBP3 PTER PTGES3 PTGFRN PTGR1 PTHLH PTK2 PTK2B PTK6 PTK7 PTMA PTMS PTPA PTPN1 PTPN11 PTPN2 PTPN23 PTPN6 PTPRF PTPRK PTPRS PTPRU PUF60 PUM1 PURB PUS7 PVR PYCR3 PYGB PYGL QDPR QNG1 QRICH1 QSOX1 QSOX2 RAB10 RAB11FIP5 RAB14 RAB18 RAB1A RAB21 RAB22A RAB23 RAB25 RAB2A RAB3GAP1 RAB3GAP2 RAB6A RAB7A RABEP2 RABEPK RABGAP1 RABGAP1L RABIF RABL6 RAC1 RACGAP1 RACK1 RAD23B RAD50 RAE1 RAI14 RAMAC RAN RANBP2 RANBP9 RAP1GDS1 RARS1 RBBP4 RBBP5 RBBP7 RBCK1 RBM10 RBM12 RBM12B RBM15 RBM17 RBM25 RBM26 RBM27 RBM28 RBM3 RBM39 RBMXL1 RBPMS RCC1 RCCD1 RCN1 RCN2 RCOR1 RDX RECQL REEP5 RELA RELCH REPS1 RGMB RHOB RHOC RIF1 RILPL1 RING1 RIPK1 RNASEH2A RNASEH2C RNASET2 RNF181 RNF2 RNF20 RNF213 RNF214 RNF40 RNH1 RNMT RNPEP ROBO1 ROCK1 ROCK2 RPA2 RPA3 RPIA RPL10A RPL11 RPL13 RPL14 RPL15 RPL18 RPL18A RPL19 RPL21 RPL22 RPL23A RPL24 RPL27 RPL27A RPL28 RPL3 RPL30 RPL32 RPL34 RPL35 RPL35A RPL36 RPL37A RPL38 RPL4 RPL5 RPL6 RPL7 RPL7A RPL8 RPN2 RPP30 RPRD1A RPS11 RPS13 RPS14 RPS15 RPS15A RPS16 RPS17 RPS18 RPS19 RPS2 RPS20 RPS23 RPS24 RPS25 RPS27 RPS28 RPS3 RPS3A RPS4Y1 RPS5 RPS6 RPS6KA1 RPS6KA3 RPS7 RPS8 RPS9 RPSA RRAS RRAS2 RRBP1 RRM1 RRM2 RRP9 RRS1 RSF1 RSL1D1 RSRC2 RSU1 RTCA RTCB RTF1 RTF2 RTN4 RTRAF RUVBL1 RUVBL2 S100A11 S100A14 S100A16 S100A4 S100A9 S100P SAAL1 SAE1 SAFB SAFB2 SAMD9 SARS2 SART3 SBDS SCAF8 SCARB2 SCFD1 SCP2 SCRIB SCRN1 SCRN2 SDC1 SDC4 SDCBP SDCBP2 SDE2 SDF2L1 SDF4 SDHA SDSL SEC13 SEC14L2 SEC22B SEC23B SEC24B SEC24D SEC31A SEMA3A SEMA3B SEMA3F SEMA4B SEMA5A SEMA7A SEPHS2 SERBP1 SERPINB13 SERPINB3 SERPINB5 SERPINB6 SERPINB7 SERPINB8 SERPINB9 SERPINE1 SERPINE2 SERPINF1 SERPINH1 SERPINI1 SEZ6L2 SF1 SF3A2 SF3B2 SF3B4 SF3B5 SFN SFPQ SFSWAP SGCE SGTA SH3BGRL SH3BP1 SH3GL1 SH3GLB1 SH3GLB2 SHC1 SHFL SHISA5 SHMT2 SHTN1 SIAE SIN3A SKAP2 SKIC8 SLC12A2 SLC1A5 SLC25A13 SLC38A10 SLC39A10 SLC3A2 SLC4A1AP SLC4A2 SLITRK6 SLK SLPI SMARCA1 SMARCA2 SMARCA4 SMARCA5 SMARCB1 SMARCC1 SMARCC2 SMARCD2 SMC1A SMC2 SMC3 SMC4 SMPDL3A SNCA SND1 SNF8 SNRNP200 SNRNP40 SNRNP70 SNRPA SNRPD2 SNRPD3 SNU13 SNX12 SNX2 SNX3 SNX5 SNX6 SNX7 SOD2 SOD3 SORD SORL1 SORT1 SOWAHC SPAG7 SPAG9 SPARC SPATS2L SPIN1 SPINK5 SPINT2 SPOCK3 SPON2 SPP1 SPR SPRYD4 SPRYD7 SPTAN1 SPTBN1 SPTBN2 SPTBN4 SQSTM1 SRA1 SRC SRCAP SRM SRP14 SRP68 SRP72 SRPK2 SRPRA SRPX2 SRRM1 SRSF1 SRSF10 SRSF3 SRSF9 SRXN1 SS18 SSB SSBP1 SSH3 SSRP1 STAG2 STAM STAM2 STAMBP STARD10 STAT1 STAT3 STAU1 STIP1 STK24 STK3 STK39 STK4 STMN1 STOM STRAP STRN4 STUB1 STXBP2 STXBP3 SUCLA2 SUCLG2 SUMF2 SUMO1 SUN1 SUPT16H SUPT6H SVIL SWAP70 SYNCRIP SYNRG TAB1 TACSTD2 TAF15 TALDO1 TAOK3 TARS1 TASOR TBC1D2 TBC1D22A TBC1D2B TBCC TBL1X TCEA1 TCERG1 TCN2 TCP1 TES TFAM TFG TFPI TFRC TGFB1 TGFB2 TGFBI TGFBR3 TGM2 TGOLN2 THOC6 THRAP3 THSD4 TIMCC TIMM44 TIMM50 TIMM9 TIMP1 TIMP2 TINAGL1 TIPRL TJAP1 TJP1 TJP2 TKT TLN1 TLN2 TMED10 TMEM106B TMEM109 TMEM132A TMEM40 TMLHE TMOD3 TMPO TNFAIP2 TNFRSF1A TNFRSF21 TNPO3 TNS4 TOMM34 TOMM70 TOP1 TOR1AIP1 TOR1AIP2 TOR1B TP53I3 TP53RK TP63 TPBG TPD52 TPM1 TPP1 TPP2 TPPP3 TRAF2 TRAF6 TRAFD1 TRAP1 TRIM25 TRIM28 TRIM29 TRIM32 TRIM47 TRIOBP TRIP10 TRIP11 TRIP6 TRMT112 TRMT6 TRMT61A TRNT1 TSFM TSG101 TSKU TSLIG3B TSPAN3 TSTD1 TTC1 TTC4 TTC9C TTLL12 TTN TUBB6 TUBGCP2 TUBGCP3 TUFM TUFT1 TWF2 TWSG1 TXLNA TYRO3 U2AF1 U2AF2 U2SURP UACA UAP1 UBA1 UBA2 UBA3 UBA6 UBE2A UBE2C UBE2I UBE2L3 UBE2M UBE2O UBE2Q1 UBE2V2 UBE2Z UBE3A UBE4A UBFD1 UBQLN1 UBQLN2 UBQLN4 UBR1 UBR4 UBR5 UBXN4 UBXN7 UCHL5 UEVLD UFC1 UFD1 UFL1 UGDH UGGT1 UGP2 ULBP2 UMPS UNC13D UNC45A UPF1 UPF3B UQCRC1 UQCRC2 USH2A USO1 USP15 USP24 USP39 USP5 USP7 UTRN VAC14 VAPA VASN VASP VAV2 VBP1 VCAN VCL VCP VEGFA VILL VIM VPS25 VPS29 VPS35 VPS36 VPS37B VPS4A VPS4B VRK1 VSIG2 VSTM2L VTA1 VTI1B VWA1 VWA8 WARS1 WASL WBP4 WDHD1 WDR1 WDR12 WDR26 WDR4 WDR43 WDR5 WDR91 WFDC2 WIPF2 WNK1 WTAP XPNPEP1 XPO1 XPO4 XPO7 XPOT XRCC1 XRCC5 XRCC6 XRN2 XYLB YAP1 YARS1 YBX1 YKT6 YWHAB YWHAE YWHAQ ZC3H14 ZC3H15 ZDHHC5 ZFPL1 ZNF207 ZNF622 ZPR1

Column: 41419_2024_6424_MOESM3_ESM.xls-IGR37-Gene_names
Caption: proteins, we identified Agrin in both metastatic melanoma and PDAC cells (Fig. 3E, Table **S2**)  Table S2
Genes (402): A2M ACLY ACOT7 ACTN1 ACTN4 ACTR3 AGRN AHCY AHNAK AHSA1 AIFM1 ALB ALDOA ANGPTL2 ANKFY1 ANXA5 AP1B1 AP1G1 AP2B1 AP2M1 AP3B1 APOE APP ARHGEF2 ARL8B ASAH1 ATIC ATP6AP2 ATP6V1C1 BZW2 CACHD1 CACYBP CAD CAND1 CAPG CAPN1 CAPZB CASP14 CAT CC2D1A CCDC22 CCDC50 CCT2 CCT3 CCT4 CCT5 CCT6A CCT7 CCT8 CD109 CEP55 CHMP1A CHMP1B CHMP2A CHMP2B CHMP4B CHMP5 CHST11 CIT CLCN7 CLSTN1 CLTC CNP COL12A1 COL6A1 COPA COPG2 CORO1C CPNE2 CPVL CSE1L CSPG4 CTNNB1 CTNND1 CTPS1 CTSD CTSK CTTN CUL1 CYFIP1 DCD DDB1 DDX42 DDX46 DDX6 DHX15 DHX16 DHX9 DIP2A DIP2B DKC1 DNAJA1 DNAJA2 DNAJC13 DNAJC2 DNAJC7 DPYSL2 DSG1 DSP DSTN DYNC1H1 ECH1 EEF1G EEF2 EFCAB6 EFTUD2 EIF2A EIF2S2 EIF3A EIF3I EIF4A1 EIF4G1 EIF5B EMILIN2 ENO1 EPG5 EPPK1 EPRS1 ERP44 EXOC8 FARSB FASN FH FLG2 FLNA FLOT1 FN1 GANAB GAPDH GART GCN1 GDF15 GDI1 GDI2 GMPS GPI GSN H1-0 HADHB HCFC1 HDGFL2 HDLBP HK1 HNRNPA1 HNRNPA2B1 HNRNPC HNRNPF HNRNPK HNRNPM HNRNPU HP1BP3 HRNR HSP90AA1 HSPA4 HSPA8 HSPA9 HSPB1 HSPD1 HSPG2 HSPH1 HTRA1 IARS1 IDH1 IFI16 IGF2R IGSF3 IL1RAP ILF3 IMPA2 IMPDH2 IPO5 IPO9 IQGAP1 IST1 ITCH JAK1 JUP KIT KPNA4 KPNB1 KRT1 KRT10 KRT14 KRT16 KRT17 KRT2 KRT3 KRT5 KRT6A KRT77 KRT78 KRT80 KRT9 L1CAM LAMA1 LAMB1 LAMB2 LAMC1 LARS1 LDHA LDHB LGALS3 LGALS3BP LGI3 LMNA LPL LYST LZTS1 MACF1 MATN2 MCM6 MET MGAT5 MINK1 MROH1 MSN MTHFD1 MYH10 MYH14 MYH9 MYO10 MYO1B MYO1C MYO1D NARS1 NCKAP1 NONO NOP2 NOP56 NPM1 NQO1 NQO2 NUCLEOLIN NUP93 OCA2 OXCT1 P4HB PAM PARK7 PARP1 PCBP1 PDCD6IP PDIA3 PDIA6 PDS5B PELO PGD PGK1 PGM1 PHGDH PI4KA PKM PKP1 PLAT PLD1 PLEC PLEKHA5 PLOD1 PLOD3 PMEL PPIB PPID PPM1F PPM1G PPP2R1A PRDX1 PRDX2 PRKDC PRPF19 PRPF6 PRPF8 PSMD1 PSMD11 PSMD2 PTPN11 PTPRS PYGB PYGL QPCT QPRT QSOX1 RAB10 RAB13 RAB1A RAB1B RAB27A RAB29 RAB35 RAB38 RAB7A RACGAP1 RACK1 RASA3 RHEB RPL14 RPL17 RPL19 RPL27 RPL28 RPL3 RPL30 RPL35A RPL4 RPL5 RPL6 RPL7 RPL7A RPL8 RPS11 RPS15A RPS16 RPS18 RPS2 RPS23 RPS24 RPS3 RPS3A RPS4X RPS5 RPS6 RPSA RRBP1 RTCB S100A6 SCPEP1 SCRIB SDCBP SERINC1 SERPINE2 SF3B1 SF3B3 SFN SFPQ SH3GL1 SHMT2 SLC12A7 SMC4 SND1 SNX2 SNX9 SPAG9 SRP14 SRP68 SRPX SRSF2 SRSF6 SRSF7 STAG2 STOM STX7 SUPT16H TALDO1 TCOF1 TCP1 TFG TFRC TGM3 THRAP3 TKT TLN1 TMEM268 TNC TNIK TOLLIP TOP2A TPP2 TRIM25 TRIM28 TRPV2 TSG101 TSPAN10 TTYH2 TTYH3 TUBB TUFM TYRP1 UBA1 UBR4 UPF1 USP5 VAMP7 VASP VCL VCP VGF VIM VPS37C VPS4A VPS4B WDR1 WDR81 XPO7 XRCC5 XRCC6 YARS1 YWHAB YWHAE YWHAG YWHAQ YWHAZ ZC3HAV1 ZFC3H1

Column: 41419_2024_6424_MOESM3_ESM.xls-BXPC3-Gene_names
Caption: proteins, we identified Agrin in both metastatic melanoma and PDAC cells (Fig. 3E, Table **S2**)  Table S2
Genes (353): AARS1 ABCA9 ACAA1 ACAA2 ACADM ACAT1 ACAT2 ACLY ACOX2 ACSS3 ACTN4 ADAMTSL1 ADH5 ADHFE1 AGL AGRN AGXT2 AHCY AHCYL1 AHNAK AHSG AIFM1 ALAD ALB ALDH1A1 ALDH1A3 ALDH2 ALDH3A1 ALDH9A1 ALDOA ALDOB ANXA1 ANXA7 AOX1 APP ARG1 ARPC3 ASAH1 ASL ASS1 ATP5F1B ATP5F1D B3GNT9 BAIAP2 BAIAP2L1 BCAM BNIP1 BRK1 C3 CALML5 CALR CAPG CAPNS1 CAPZB CASP14 CAT CAV1 CCT2 CCT3 CCT8 CD63 CDH1 CFL1 CHMP1A CHMP1B CHMP2A CHMP4A CHMP4B CLEC4A CLSTN1 CLTA CLTB CLTC CLU CNOT6 COL12A1 COL1A1 COL1A2 COPS5 COTL1 COX5B CP CPNE1 CPS1 CRABP2 CROT CRYM CRYZ CSTA CTNNB1 CTSD CUL1 CYFIP1 DCD DCTN3 DDB1 DDX60L DECR1 DECR2 DHX9 DLD DNAJA2 DPYD DPYS DSG1 DSG2 DSP DYNC1H1 ECH1 ECHS1 ECM1 EEA1 EEF2 EHD2 EIF3F ELAVL3 ENO1 EPB41L1 ERP29 ETFB EZR F8A1 FABP5 FAM3C FAT1 FAT2 FBLN1 FBP1 FDPS FGFBP1 FH FKBP4 FLG FLG2 FLOT2 FRMD3 FSCN1 G6PD GAA GANAB GAPDH GART GATM GCAT GMPR2 GOLGA6L1 GSN GSR GSS H1-0 H4C1 HMGA1 HMGCS2 HNRNPA2B1 HNRNPD HNRNPK HNRNPM HPD HRNR HSD17B10 HSP90AA1 HSP90B1 HSPA8 HSPA9 HSPB1 HSPD1 HSPG2 HTRA1 IDH1 IGFBP6 IGSF22 IGSF9B IQGAP1 IST1 ISY1 ITGA6 ITGB4 ITIH2 JUP KIF15 KLK11 KRT1 KRT10 KRT13 KRT14 KRT16 KRT17 KRT18 KRT19 KRT2 KRT4 KRT5 KRT6A KRT6B KRT6C KRT7 KRT77 KRT78 KRT8 KRT9 L3HYPDH LAMA3 LAMA5 LAMB1 LAMB3 LAMC1 LAMC2 LAP3 LDHB LGALS3BP LMAN1 LMNA LOXL4 LRP1 LSR MARCKS MDH2 MDK MEIOC MMP14 MSN MVP MYH14 MYH9 MYO5A MYOF NDUFV2 NHP2 NID1 NID2 NIT1 NPM1 NUDT12 NUMA1 OTC P4HB PA2G4 PACSIN2 PAPLN PCCA PCCB PCDHB2 PCNA PCSK9 PDCD6IP PGM1 PGP PKLR PKM PLAT PLEC POLR2E POLR2H PPIA PPP1CB PPP6R2 PRDX2 PSMB6 PSMB7 PSMC3 PSMC5 PTK2B PURA PYGL RAB14 RAB35 RACK1 RALY RBKS RPL12 RPL13 RPL15 RPL21 RPL3 RPL34 RPL4 RPS24 RPS3 RPS3A RPS6 RSF1 RSL1D1 RUVBL1 S100A11 S100A2 S100A4 S100A6 S100A9 S100P SAE1 SDF4 SERBP1 SERPINB4 SERPINB5 SERPINE2 SERPINH1 SFI1 SFN SFPQ SH3GL1 SLC1A5 SLC4A1 SNRPD2 SNX33 SPTAN1 SPTBN1 SRPX2 SRRM1 SRSF1 SRSF4 SSBP1 STIP1 STOM STXBP3 SUB1 SYNCRIP TALDO1 TARS1 TES TGFBI TGM3 THEMIS TIMP1 TINAGL1 TKT TLN1 TMSB4X TNIP1 TOLLIP TPI1 TPM3 TRIM28 TRIM29 TSG101 TSPAN3 TXN UGDH UGT2B7 UROC1 UTRN VASP VCP VPS28 VPS37B WARS1 WASF2 XPO5 XRCC5 YWHAB YWHAE YWHAG YWHAZ ZRANB2
